Paper: PMC3849960
Source: Rummagene, which extracts columns of genes from supplementary tables. Genes are given as human symbols even where the study used another organism, and not in the table's order.

Column: tp2013101x2.xls-Tabelle1-Supplementary_Table_2_55_potential_schizophrenia_susceptibility_genes
Caption: Click here for additional data file
Genes (54): FASTKD5, RGS12, INPP5A, OR4C46, CHD4, ZNF530, PML, SAP30BP, TRRAP, LAMA1, FAM3D, DPYD, VPS35, ADGRF4, TRAK1, ADCY7, ADAMTS3, TEKT5, EDEM2, UGT1A3, AFG2A, CASP4, MAGEC1, CCDC137, EIF5, CELF2, ACOT6, SLC26A7, SDF4, KDM2B, PLCL2, CFAP65, PITPNM1, ZNF565, KPNA1, COL3A1, PAG1, ZNF480, MTOR, GPR153, NPRL2, ALS2CL, RB1CC1, WDR11, ESAM, KLF12, THBS1, SLC26A8, LRP1, NRIP1, SBNO1, LAMA2, PIK3CB, DGCR2

Column: tp2013101x3.xls-Blatt1-Supplementary_table_3_CNVs_in_discovery_sample
Caption: Click here for additional data file
Genes (7): PIK3CB, RB1CC1, DGCR2, CASP4, TRAK1, ALS2CL, OR4C46
